Gene lists read by software from the paper's tables and supplementary files (Rummagene). Names were converted to human gene symbols, whatever the organism studied; row order is not kept.

Genes (55): ACTB, ANXA2, ARGLU1, DDX21, DDX5, DHX9, EEF1A1, FBL, FUS, H1-2, H1-5, H2AC19, H2AZ2, H2BC3, H3-4, H4C15, HNRNPA1, HNRNPA2B1, HNRNPC, HNRNPF, HNRNPH1, HNRNPH3, HNRNPL, HNRNPM, HNRNPU, HNRNPUL1, HSPA5, HSPA8, HSPA9, ILF3, MACROH2A1, MATR3, NAT10, NOP58, NPM1, NUCLEOLIN, PARP1, PLEC, RBM39, RPL18, RPL19, RPL23, RPL27, RPL35, RPL7, RPL8, RPS23, RPS27A, RSL1D1, SAFB, SFPQ, SLC25A5, TOP1, TUBA1B, VIM
Column: jcb.200805092_1.xls-Nuclear_Contaminants_30_min-Enriched_on_sepharose
Caption: [Supplemental Material Index]

Genes (183): ACTA1, ACTB, ACTG1, ACTN1, ACTN2, ACTN3, ACTN4, ANXA2, BRIX1, CAPZA1, CAPZB, CD180, CLEC2D, CORO1C, CPS1, DBN1, DDX17, DDX21, DDX39A, DDX3X, DDX3Y, DDX5, DES, DHCR7, DHX15, DHX9, DSP, EEF1A1, EEF1A2, ELAVL1, EPPK1, EWSR1, FBL, FLNA, FUS, GFAP, GRN, H1-1, H1-2, H1-3, H1-5, H1-6, H2AC1, H2AC19, H2AC20, H2AC21, H2AC7, H2AJ, H2AX, H2AZ1, H2AZ2, H2BC12L, H2BC18, H2BC21, H2BC26, H2BC3, H3-3A, H3-4, H3-7, H4C15, HNRNPA0, HNRNPA1, HNRNPA2B1, HNRNPA3, HNRNPAB, HNRNPC, HNRNPCL1, HNRNPD, HNRNPF, HNRNPH1, HNRNPH2, HNRNPH3, HNRNPK, HNRNPL, HNRNPM, HNRNPR, HNRNPU, HNRNPUL1, HSPA1A, HSPA1B, HSPA1L, HSPA2, HSPA5, HSPA6, HSPA8, HSPA9, ILF2, ILF3, KHSRP, KYAT3, LMNA, LRRFIP2, MACROH2A1, MATR3, MPRIP, MYH10, MYH11, MYH14, MYH9, MYO18A, MYO1B, MYO1C, MYO1G, MYO6, NPM1, NUCLEOLIN, PARP1, PCBP2, PLEC, POTEE, POTEM, PRDX1, PRKDC, PRPH, PTBP1, RBM14, RBM39, RBMX, RPL10, RPL12, RPL13, RPL13A, RPL14, RPL15, RPL17, RPL18, RPL18A, RPL19, RPL21, RPL22, RPL23, RPL24, RPL26, RPL27, RPL27A, RPL28, RPL35, RPL35A, RPL36, RPL37A, RPL4, RPL6, RPL7, RPL7A, RPL8, RPLP0, RPS11, RPS14, RPS15A, RPS16, RPS23, RPS25, RPS27A, RPS3, RPS6, RPS8, RPS9, SF3B1, SFPQ, SLC25A3, SLC25A4, SLC25A5, SLC25A6, SLC5A1, SNRNP70, SNRPA, SNRPB2, SNRPD1, SNRPD2, SNRPD3, SNRPE, TAF15, TMOD3, TOP2A, TPM3, TPM4, TTBK2, TUBA1A, TUBA1B, TUBA8, TUFM, UBA52, VIM
Column: jcb.200805092_1.xls-Nuclear_Contaminants_18_hr-Enriched_on_sepharose
Caption: [Supplemental Material Index]

Genes (140): ACTG1, ACTN4, AHNAK, ARF3, ARF4, ARHGEF2, ARPC2, ARPC4, CCT2, CCT3, CCT4, CCT6A, CCT7, CFL1, CLTC, CNOT1, COPB1, COPG1, CORO1C, CSE1L, DBN1, DDX21, DDX3X, DHX9, DIAPH1, DIAPH3, DSG2, DSP, DYNC1H1, EEF2, EIF4A1, EIF4G1, EIF4G2, EMD, EPPK1, FASN, FBL, FLNA, GAPDH, GCN1, GTPBP4, H1-2, H1-5, H2AJ, H2AZ2, H3-4, H4C15, HEATR1, HNRNPA1, HNRNPA2B1, HNRNPC, HNRNPH3, HNRNPL, HNRNPM, HNRNPR, HNRNPU, HSP90AB1, HSPA1B, HSPA5, HSPA8, HSPA9, HSPB1, HSPD1, ILF3, IPO5, IPO7, IPO9, IQGAP1, KIF23, KPNB1, LDHA, LMNA, MACROH2A1, MAGOHB, MAP7, MATR3, MISP, MOB1A, NPM1, NQO1, PABPC1, PCBP1, PCBP2, PCMT1, PDCD6IP, PFKM, PFKP, PGAM5, PHGDH, PLEC, PRDX1, PSMA5, RALY, RBMX, RPF2, RPL10A, RPL13, RPL13A, RPL18, RPL19, RPL23, RPL27, RPL28, RPL35, RPL35A, RPL4, RPL7L1, RPL8, RPLP0, RPS11, RPS14, RPS16, RPS23, RPS27A, RPS3, RPS4X, RPS6, RPS8, RPS9, RSL1D1, SF3B3, SLC25A5, SLC25A6, SNRPB, SNRPD3, SPTAN1, SPTBN1, TCP1, TFG, TNPO1, TUBA1C, TUBA4A, TUBB, TUBB3, TUBB4B, VIM, XPO1, XRCC5, XRCC6, YWHAZ
Column: jcb.200805092_1.xls-Cytoplasmic_Contaminants_30_min-Enriched_on_sepharose
Caption: [Supplemental Material Index]

Genes (234): ABCC3, ABCC6, ABCF1, ACTA1, ACTB, ACTG1, ACTN1, ACTN4, ADCY1, ANXA2, ARF4, ARPC4, ASS1, ATXN2L, C18orf32, CAPRIN1, CCR5, CCT2, CCT3, CCT4, CCT6A, CCT7, CD180, CDK2, CDK3, CFL1, CLTC, COPB1, CPS1, CSE1L, DBN1, DDX1, DDX19A, DDX3X, DDX3Y, DES, DHX9, DSG2, DSP, DYNC1H1, EEF1A1, EEF1A2, EEF2, EIF2S1, EIF2S3, EIF4A1, EIF4A2, EIF4G1, EIF4G2, EIF5B, ELOB, EMD, EPPK1, EWSR1, FASN, FBL, FLNA, FUS, GAPDH, GFAP, GRN, H1-2, H1-3, H2AC1, H2AC19, H2AC21, H2AC4, H2AJ, H2AX, H2AZ1, H2AZ2, H2BC1, H2BC12L, H2BC18, H2BC21, H2BC26, H2BC3, H3-3A, H3-4, H3-7, H4C15, HNRNPA1, HNRNPA2B1, HNRNPAB, HNRNPC, HNRNPCL1, HNRNPDL, HNRNPH1, HNRNPH2, HNRNPH3, HNRNPM, HNRNPU, HNRNPUL1, HSP90AA1, HSP90AB1, HSP90B1, HSPA1B, HSPA1L, HSPA2, HSPA4, HSPA5, HSPA6, HSPA8, HSPA9, HSPB1, ILF3, IPO5, KIF23, KYAT3, LDHA, LDHB, MACROH2A1, MACROH2A2, MAP7, MIP, MISP, MOB1A, MOB1B, MYO1C, PABPC1, PABPC1L, PABPC3, PABPC4, PCBP1, PCBP2, PCBP3, PCMT1, PFKL, PFKM, PFKP, PFN1, PGAM5, PHB2, PHGDH, PKM, PLEC, POTEE, PRDX1, PRDX2, PRPH, PSMA7, RACGAP1, RACK1, RALY, RAN, RBM14, RBMX, RPL10, RPL12, RPL13, RPL13A, RPL14, RPL15, RPL17, RPL18, RPL18A, RPL19, RPL23, RPL23A, RPL24, RPL26, RPL26L1, RPL27, RPL27A, RPL28, RPL35, RPL35A, RPL5, RPL7, RPL7A, RPL8, RPLP0, RPS11, RPS13, RPS15A, RPS16, RPS18, RPS2, RPS23, RPS26, RPS27A, RPS3, RPS3A, RPS4X, RPS6, RPS8, RPS9, RTRAF, SFN, SLC25A3, SLC25A5, SLC25A6, SLC5A1, SNRPD3, SPTAN1, SPTBN1, SQSTM1, SRM, STOM, SUB1, TAF15, TCP1, TFG, TKT, TNPO1, TNRC6A, TPI1, TTBK2, TTLL3, TUBA1A, TUBA1B, TUBA1C, TUBA3D, TUBA4A, TUBA4B, TUBA8, TUBAL3, TUBB, TUBB1, TUBB2B, TUBB3, TUBB4B, TUBB6, TUBB8, UBA52, VIM, XRCC5, XRCC6, YWHAB, YWHAE, YWHAG, YWHAH, YWHAQ, YWHAZ
Column: jcb.200805092_1.xls-Cytoplasmic_Contaminants_18_hr-Enriched_on_sepharose
Caption: [Supplemental Material Index]

Genes (32): KRT1, KRT10, KRT13, KRT14, KRT15, KRT16, KRT17, KRT18, KRT19, KRT2, KRT20, KRT24, KRT28, KRT3, KRT35, KRT4, KRT5, KRT6A, KRT6B, KRT6C, KRT7, KRT71, KRT72, KRT73, KRT75, KRT76, KRT77, KRT78, KRT79, KRT8, KRT84, KRT9
Column: jcb.200805092_1.xls-Keratins-Unnamed_2
Caption: [Supplemental Material Index]

Genes (85): ADAR, AHNAK, ALB, ALYREF, ASS1, BAG2, BOLA2B, CAD, CAND1, CAPRIN1, CD180, CFL1, CLEC2D, CLTC, CORO1C, CPS1, CRKL, CSRP2, DBN1, DHRS2, DUT, DYNLL1, ELAVL1, EMD, EWSR1, FBL, FLVCR2, FUS, G6PD, GAPDH, GFAP, GNAS, GSR, GSTM3, ICMT, KHSRP, LDHA, LIMA1, MATR3, MIF, MSH2, MTCH2, NACA, NES, NONO, NPM1, NUCLEOLIN, NUDT16L1, NUMA1, NUP155, PALLD, PARK7, PARP1, PDIA6, PFDN2, PFN2, PHF5A, PHGDH, PKM, POTEE, PPIA, PRKDC, RACK1, RALY, RCC2, SAP18, SEC61B, SERBP1, SNRNP200, TKT, TMPO, TOMM22, TRAP1, TRIM21, TRIM25, TTBK2, TUFM, TXN, U2AF1, UBA52, UQCRC1, VCP, XPO1, YBX1, YBX3
Column: jcb1830223.nxml--Gene_Name
Caption: been used routinely in pull-down experiments and with the GFP binder (Tables I and **II**)  Sepharose bead proteome: other proteins of additional classesADARAHNAKALBANXA1, 2ASCC3L1ASS1ATADATP5A, 5BBAG2BOLA2BCADCAND1CAPRIN1CCTCD180CFL1CHD3, D4CLEC2DCLTCCOPA, B1CORO1CCPS1CRKLCSDACSRP2DBN1DHRS2DUTDYNLL1EDARRADELAVL1EMDENOEWSR1FARSA,B,FASNFBLFKSG30FUSG3BP1,2G6PDGAPDHGFAPGNASGNB2L1GNL2,3GSRGSTM3ILF 2, 3KHDRBS1,2,3KHSRPKIF2,4LDHALGALS1,3LIMA1LMNA, BMATR3MCM3,5MIFMSH2MTCH2NACANCLNESNME1, 2NONONPM1NUDT16L1NUMA1NUP155PABPC1,3,4PALLDPARK7PARP1PCBP1, 2PCMTPDIA6PDLIM2,4PFDN2PFN2PHB, PHB2PHF5APHGDHPKM2POTE2PPIAPRDX1,2,3,4PRKDCPTBP1,2RALYRCC2S100A6,9,10,14SAP18SEC61BSERBP1SERPINH1,A11SF3BSLC25ATHOC4TKTTMPOTOMM22TRAP1TRIM21TRIM25TTBK2TUFMTXNU2AF1UBA52UBE2D2,3UQCRC1VAPA/BVCPVDAC2,3XPO1XRCC5, 6YBX1YWHAZ,YWHAB

Paper: PMC2568020
